Paper: PMC5309787 (part 1 of 3)
Source: Rummagene, which extracts columns of genes from supplementary tables. Genes are given as human symbols even where the study used another organism, and not in the table's order.

Column: ncomms14262-s12.xlsx-OT_primary_tumors-Unnamed_1
Caption: Supplementary Data 10Gene signatures used for the classification of OT primary tumour samples and models
Genes (1952): A2M, A4GALT, ABAT, ABCA1, ABHD11, ABHD3, ABHD4, ABHD8, ABI3, ABLIM2, ABLIM3, ACADS, ACE2, ACKR1, ACKR3, ACP5, ACSL6, ACSM3, ACSS1, ACTA2, ACTG2, ACY3, ADA2, ADAM12, ADAM19, ADAM33, ADAM8, ADAMTS1, ADAMTS10, ADAMTS12, ADAMTS14, ADAMTS2, ADAMTS4, ADAMTS7, ADAMTSL4, ADAP2, ADARB1, ADGRA2, ADGRF5, ADGRL2, ADGRL4, ADH1B, ADIPOQ, ADTRP, AEBP1, AFAP1L1, AGMAT, AGPAT5, AGR2, AGR3, AHCYL2, AHNAK2, AIF1, AK1, AKAP12, AKAP19, AKR1B1, AKR1B10, AKR7A3, AKT3, ALDH1A3, ALOX5AP, ALPI, ALPL, AMIGO2, AMN, AMOTL1, ANG, ANGPT2, ANGPTL1, ANGPTL2, ANGPTL4, ANKRD10, ANKRD22, ANKRD65, ANLN, ANO9, ANOS1, ANTXR1, ANXA5, ANXA6, AOC3, APBB1, APBB1IP, APLN, APLNR, APOBEC3G, APOC1, APOD, APOE, APOL1, APOL2, APOL3, AQP1, AQP5, AQP8, AQP9, ARGLU1, ARHGAP11A, ARHGAP23, ARHGAP25, ARHGAP30, ARHGAP31, ARHGAP9, ARHGDIB, ARHGEF15, ARHGEF17, ARHGEF25, ARHGEF6, ARL11, ARL14, ARL4C, ARMCX1, ARMCX2, ARRDC3, ARSB, ARSI, ASB2, ASCL2, ASF1B, ASPM, ASPN, ASRGL1, ATOH1, ATP10B, ATP11A, ATP1B1, ATP2A3, ATP2B4, ATP5F1D, ATP5MC1, ATP5ME, ATP5PF, ATP7B, ATP8B2, ATP9A, AUNIP, AURKA, AURKB, AXIN2, AXL, B3GALT5, B3GNT6, B3GNT7, B3GNT9, B4GALNT2, B4GALNT3, BACE1, BARX2, BASP1, BATF2, BCAM, BCAS1, BCAT1, BCHE, BCL2, BCL2A1, BCL2L14, BCL2L15, BCL6, BCL6B, BDH1, BEX4, BGN, BHLHE22, BICC1, BIK, BIRC5, BLVRB, BMERB1, BMF, BMP1, BMP2, BMP6, BOC, BORA, BRCC3, BRI3BP, BST2, BTBD19, BTN3A3, BTNL3, BTNL8, BUB1, BUB1B, C11orf86, C11orf96, C14orf132, C19orf33, C1QA, C1QB, C1QC, C1QTNF12, C1QTNF5, C1QTNF6, C1R, C1RL, C1S, C1orf162, C1orf210, C2orf72, C3, C3AR1, C3orf80, C4BPB, C4orf33, C5AR1, C7, C8G, C8orf88, CA1, CA12, CA2, CA4, CA7, CAB39L, CACNA1H, CACNA2D1, CALB2, CALCRL, CALD1, CALHM2, CALHM6, CAMKV, CAPN5, CAPN9, CASP10, CASP5, CASP7, CAV1, CAV2, CAVIN1, CAVIN2, CAVIN3, CBX6, CCDC102A, CCDC3, CCDC68, CCDC69, CCDC8, CCDC80, CCDC88A, CCDC9B, CCL11, CCL13, CCL15, CCL18, CCL19, CCL2, CCL21, CCL22, CCL25, CCL28, CCL3, CCL4, CCL5, CCL8, CCN1, CCN2, CCN4, CCNA2, CCNB1, CCNE1, CCNF, CCNI2, CCR1, CCR7, CCRL2, CD109, CD14, CD163, CD2, CD200, CD248, CD27, CD276, CD300A, CD34, CD36, CD37, CD3D, CD3E, CD4, CD40, CD48, CD52, CD53, CD6, CD69, CD7, CD74, CD79A, CD79B, CD83, CD84, CD86, CD8A, CD93, CDC20, CDC25A, CDC25C, CDC42EP5, CDC7, CDCA2, CDCA3, CDCA5, CDCA8, CDH11, CDH13, CDH17, CDH5, CDHR2, CDHR5, CDK1, CDK14, CDKN3, CDS1, CDT1, CDX2, CEACAM7, CEBPA, CEL, CENPE, CENPF, CENPK, CENPM, CENPU, CENPW, CEP170, CEP55, CERCAM, CES1, CES3, CFAP206, CFH, CFI, CFL2, CH25H, CHAC2, CHAF1B, CHCHD10, CHD3, CHGB, CHI3L1, CHN1, CHN2, CHP2, CHPF, CHRDL1, CHRDL2, CHST1, CHST11, CHST12, CHST14, CHST15, CHST2, CHST3, CHST5, CIB1, CIDEC, CILP, CILP2, CIMAP1B, CKAP2L, CKMT1A, CKMT1B, CKS2, CLCA1, CLCA4, CLDN23, CLDN5, CLDN7, CLDN8, CLEC11A, CLEC14A, CLEC2B, CLEC3B, CLEC4A, CLEC5A, CLEC7A, CLIC2, CLIC4, CLIC5, CLIP3, CLMP, CLSPN, CLSTN3, CLU, CMKLR1, CMPK2, CMTM3, CNFN, CNN1, CNNM4, CNPY4, CNRIP1, CNTNAP1, COG3, COL10A1, COL11A1, COL12A1, COL14A1, COL15A1, COL16A1, COL18A1, COL1A1, COL1A2, COL3A1, COL4A1, COL4A2, COL5A1, COL5A2, COL5A3, COL6A1, COL6A2, COL6A3, COL7A1, COL8A1, COL8A2, COLEC12, COMMD6, COMP, COMTD1, COPZ2, COQ2, COQ3, CORO1A, COX6A1, COX6C, COX7A1, COX7B, COXFA4L2, COXFA4L3, CPE, CPED1, CPNE7, CPQ, CPXM1, CPXM2, CPZ, CRABP2, CREB3L1, CRIP2, CRIPTO, CRISPLD2, CRYAB, CRYBA2, CRYL1, CSDC2, CSF1, CSF1R, CSF2, CSF2RB, CSF3, CSGALNACT1, CSGALNACT2, CSPG4, CSRP1, CST4, CST6, CSTB, CTF1, CTHRC1, CTIF, CTLA4, CTSB, CTSE, CTSF, CTSK, CTSL, CTSS, CTXN1, CXCL1, CXCL10, CXCL11, CXCL12, CXCL13, CXCL17, CXCL5, CXCL6, CXCL8, CXCL9, CXCR2, CXCR4, CXCR6, CYBB, CYBRD1, CYCS, CYGB, CYP1B1, CYP2B6, CYP2W1, CYP7B1, CYRIA, CYS1, CYSTM1, CYTH4, CYTIP, CYYR1, DAAM2, DACT1, DACT3, DBN1, DCBLD2, DCHS1, DCN, DDC, DDR2, DDT, DDX60, DEFB1, DEGS1, DEMA1, DENND5A, DEPDC1, DEPDC1B, DEPP1, DES, DHCR7, DHFR, DHRS11, DHRS9, DIO2, DIPK1B, DIPK2B, DIXDC1, DKK1, DKK2, DKK3, DLC1, DLG4, DLGAP5, DMPK, DNAJB5, DNAJC15, DNM1, DOCK9, DOK2, DOK3, DOK4, DPEP1, DPT, DPYD, DPYSL2, DPYSL3, DRAM1, DSCC1, DSE, DTX2, DTX3, DUOX2, DUOXA2, DUSP1, DYSF, E2F2, E2F8, EBF4, EBP, ECE2, ECM1, ECM2, ECSCR, ECT2, EDIL3, EDN3, EDNRA, EFEMP1, EFEMP2, EFS, EGFL6, EGFL7, EGLN3, EGR2, EHD2, EHD3, ELK3, ELN, ELOVL6, EMCN, EMILIN1, EMILIN2, EML1, EMP3, ENG, ENGASE, ENO1, ENO2, ENOX2, ENTPD1, ENTPD5, ENTPD6, ENTPD8, EPB41L4B, EPDR1, EPHA10, EPHA7, EPYC, ERG, ERLN, ERN2, ESAM, ESCO2, ESPL1, ETHE1, ETS1, ETV1, ETV5, ETV7, EVA1B, EVC, EVI2A, EVI2B, EVL, EXO1, EXOC3L2, F12, F13A1, F2R, F2RL1, F2RL3, FABP1, FABP2, FABP3, FABP4, FAM110D, FAM111B, FAM162A, FAM167B, FAM20A, FAM20C, FAM217B, FAM3D, FAP, FARP1, FASN, FBLN1, FBLN2, FBLN5, FBN1, FBXL22, FBXL7, FBXO32, FCER1G, FCGBP, FCGR2A, FCGR2B, FCGR3A, FCGR3B, FCMR, FCN1, FEN1, FERMT1, FERMT2, FERMT3, FES, FEZ1, FFAR2, FFAR4, FGD5, FGF2, FGF20, FGF7, FGFR1, FGL2, FGR, FHL1, FHL3, FIBIN, FILIP1L, FITM2, FJX1, FKBP10, FKBP7, FLI1, FLNA, FLNC, FLRT2, FLT1, FMNL1, FMNL3, FMO5, FMOD, FN1, FNBP1, FNDC1, FNDC4, FOLR2, FOXA3, FOXD2, FOXF1, FOXF2, FOXM1, FOXS1, FPR1, FPR2, FPR3, FRMD1, FRMD3, FRMD6, FSCN1, FST, FSTL1, FSTL3, FUCA1, FUT2, FXN, FXYD6, FYB1, FYN, FZD1, FZD2, FZD4, FZD8, G0S2, GABARAPL1, GABBR1, GADD45B, GALNT15, GALNT7, GAS1, GAS2L1, GAS7, GASK1B, GBGT1, GBP1, GBP2, GBP3, GBP4, GBP5, GCNT3, GDPD3, GEM, GFPT2, GGH, GGT5, GGT6, GGT7, GIMAP1, GIMAP4, GIMAP6, GIMAP7, GIMAP8, GINS1, GINS2, GINS4, GIPC2, GJA1, GJA4, GJA5, GLI1, GLI2, GLI3, GLIPR1, GLIPR2, GLIS2, GLT8D2, GMFG, GMNN, GNAI1, GNAI2, GNB4, GNG11, GNG2, GNG4, GNLY, GOLM1, GP1BB, GPA33, GPALPP1, GPC1, GPC6, GPD1L, GPNMB, GPR15, GPR15LG, GPR160, GPR176, GPR183, GPR34, GPR39, GPR4, GPR68, GPR78, GPRC5B, GPSM1, GPSM3, GPT, GPX3, GPX7, GPX8, GRB7, GREM1, GREM2, GRK5, GRTP1, GSKIP, GTF3A, GTSE1, GUCA2A, GUCA2B, GUCY1A1, GUCY1B1, GXYLT2, GYPC, GZMA, H1-3, H2AZ1, H3C8, HAND2, HAPLN3, HASPIN, HAVCR2, HCAR2, HCAR3, HCK, HCLS1, HCST, HDGFL3, HDHD3, HEG1, HELLS, HEPACAM2, HEPH, HERC5, HERC6, HEY1, HEYL, HHLA2, HIC1, HIGD1A, HIP1, HK2, HK3, HLA-DMA, HLA-DMB, HLA-DOA, HLA-DPA1, HLA-DPB1, HLA-DQA1, HLA-DQA2, HLA-DQB1, HLA-DQB2, HLA-DRA, HLA-DRB1, HLA-DRB5, HLX, HMGB2, HMMR, HMOX1, HNF4A, HOMER3, HOPX, HOXB2, HOXD4, HOXD8, HPGD, HSD11B1, HSD11B2, HSD17B14, HSD17B2, HSD17B6, HSPA12B, HSPA2, HSPB2, HSPB6, HSPB7, HSPB8, HSPG2, HTRA1, HTRA3, ICAM1, ID4, IDO1, IFFO1, IFI16, IFI27, IFI30, IFI35, IFI44, IFI44L, IFI6, IFIH1, IFIT1, IFIT2, IFIT3, IFIT5, IGF1, IGFBP3, IGFBP4, IGFBP5, IGFBP6, IGFBP7, IGFL2, IGFLR1, IGSF6, IL10RA, IL11, IL18, IL18BP, IL1B, IL1R1, IL1R2, IL24, IL2RA, IL2RB, IL34, IL4I1, IL6, IL7R, IMPA2, INHBA, INMT, INPP5J, IQCJ-SCHIP1, IQGAP2, IQGAP3, IRAG1, IRF1, IRF7, IRF9, IRS2, ISG15, ISLR, ISM1, ITGA1, ITGA11, ITGA4, ITGA5, ITGA7, ITGAM, ITGAX, ITGB2, ITGB3, ITGB7, ITGBL1, ITIH5, ITLN1, ITM2A, ITM2C, ITPRIP, IYD, JAK3, JAM2, JAM3, JAZF1, JCAD, JPH2, KANK2, KANK3, KCNE4, KCNJ8, KCNK1, KCNK5, KCNMA1, KCNMB1, KCTD12, KCTD15, KDR, KIAA1755, KIF11, KIF14, KIF20A, KIF20B, KIF26B, KIF2C, KIF4A, KIFC1, KIFC3, KIRREL1, KLF12, KLF4, KLF9, KLHDC8B, KLHL5, KLK1, KLK8, KLRB1, KNL1, KRT20, KRT6A, KRT7, KRT81, L1CAM, LACC1, LAG3, LAIR1, LAMA2, LAMA4, LAMB2, LAMC1, LAMP3, LAMP5, LAPTM5, LARP6, LATS2, LAYN, LBH, LCK, LCP1, LCP2, LDB2, LDHA, LDHD, LDOC1, LGALS1, LGALS2, LGALS3, LGALS4, LGI2, LGI4, LGR4, LHFPL6, LILRA3, LILRA5, LILRA6, LILRB2, LILRB3, LILRB4, LIMA1, LIMD2, LIMS2, LINGO1, LIPH, LIX1L, LMCD1, LMO2, LMO7, LMOD1, LNX2, LOX, LOXL1, LOXL2, LOXL3, LPAR1, LPAR6, LPIN3, LPL, LRATD1, LRCH1, LRP1, LRRC15, LRRC19, LRRC2, LRRC25, LRRC26, LRRC31, LRRC32, LRRC66, LRRC75A, LRRN4CL, LSAMP, LSP1, LST1, LTB, LTBP1, LTBP2, LTBP3, LUM, LY6E, LY6G6D, LY6G6F, LY75, LY75-CD302, LY86, LY96, LYAR, LYPD8, LYVE1, LZTS1, LZTS2, MAB21L2, MAD2L1, MAF, MAFB, MAGEH1, MALL, MAOB, MAP1A, MAP1B, MAP3K12, MAP3K21, MAPK11, MAPK8IP1, MARCO, MATN3, MCAM, MCF2L, MCM10, MCM2, MCM4, MCRIP1, MDFIC, MEDAG, MEF2C, MEIS1, MEIS3, MELK, MEOX1, MEOX2, MFAP2, MFAP4, MFAP5, MFGE8, MFNG, MFRP, MGP, MIA, MIER3, MISP, MITF, MKI67, MLLT11, MLPH, MMP1, MMP11, MMP14, MMP19, MMP2, MMP28, MMP3, MMP9, MMRN1, MMRN2, MN1, MNDA, MOB3B, MOGAT2, MOXD1, MPC1, MPDZ, MPEG1, MRAP2, MRAS, MRC2, MRGPRF, MS4A12, MS4A4A, MS4A6A, MS4A7, MSC, MSN, MSR1, MSRB3, MT1A, MT1E, MT1M, MT2A, MTFR2, MTHFD2, MTM1, MUC1, MUC2, MUC20, MUC4, MX1, MX2, MXD1, MXRA5, MXRA7, MXRA8, MYADM, MYB, MYBL2, MYC, MYCT1, MYH10, MYH11, MYL9, MYLK, MYO1A, MYO1F, MYO5A, MZB1, N4BP2L1, N4BP2L2, NAAA, NANS, NAT1, NAT2, NATD1, NCAPG, NCAPH, NCF2, NCF4, NCKAP1L, NCKAP5L, NDC80, NDFIP2, NDN, NDUFA1, NDUFA7, NDUFV2, NEK2, NEK3, NELFCD, NES, NEURL2, NEXN, NFAM1, NFATC4, NFKBIA, NGEF, NGFR, NHERF4, NHLRC3, NIBAN1, NID1, NID2, NKG7, NKX2-3, NKX3-2, NLGN2, NLRC5, NME1, NNMT, NOSTRIN, NOTCH3, NOTCH4, NOX1, NPR1, NPR2, NPTXR, NR1I2, NR3C1, NR3C2, NR4A3, NR5A2, NR6A1, NREP, NRP1, NRP2, NRROS, NRSN2, NTM, NTN1, NTS, NUAK1, NUDT7, NUDT8, NUMBL, NXN, NXPE1, OAS2, OAS3, OASL, OBSL1, OGN, OGT, OIP5, OLFML1, OLFML2A, OLFML2B, OLFML3, OLR1, ORAI2, ORC1, OSCAR, OSM, OSMR, P2RY6, P3H1, P4HA3, PABPC1L, PADI2, PALLD, PALM, PALM2AKAP2, PALMD, PAM, PAMR1, PANK1, PAPSS2, PAQR8, PARP14, PARP4, PARP9, PARPBP, PARVG, PBK, PBLD, PBX1, PBX3, PCDH12, PCDH17, PCDH18, PCDH7, PCDHGA1, PCDHGA10, PCDHGA11, PCDHGA12, PCDHGA2, PCDHGA3, PCDHGA4, PCDHGA5, PCDHGA6, PCDHGA7, PCDHGA8, PCDHGA9, PCDHGB1, PCDHGB2, PCDHGB3, PCDHGB4, PCDHGB6, PCDHGB7, PCDHGC3, PCDHGC4, PCDHGC5, PCED1B, PCGF2, PCK1, PCLAF, PCMTD2, PCNA, PCOLCE, PDCD1LG2, PDCD4, PDE4B, PDE5A, PDGFB, PDGFC, PDGFRA, PDGFRB, PDGFRL, PDLIM2, PDLIM3, PDLIM4, PDLIM7, PDPN, PDZD8, PDZRN3, PEG10, PER1, PGCKA1, PGF, PGM5, PHGR1, PHLDA1, PHLDA3, PHLDB1, PHLDB2, PI15, PI3, PIBF1, PIGR, PIGU, PIK3AP1, PIK3CD, PIP5K1B, PKD2, PKIB, PKIG, PLA2G10, PLA2G2A, PLA2G7, PLAAT2, PLAAT4, PLAC8, PLAC9, PLAGL2, PLAT, PLAU, PLCB2, PLCE1, PLEK, PLEKHF1, PLEKHG2, PLEKHG6, PLEKHO1, PLEKHO2, PLIN1, PLIN4, PLK1, PLK2, PLK4, PLLP, PLN, PLPP3, PLPP4, PLS1, PLVAP, PLXDC1, PLXDC2, PLXNB3, PLXNC1, PLXND1, PM20D2, PMP22, PNMA1, PODN, PODNL1, POFUT1, POFUT4, POGLUT2, POLE2, POPDC2, POSTN, PPARG, PPIH, PPM1M, PPP1R12B, PPP1R14A, PPP1R14D, PPP1R18, PPP1R1B, PPP1R3C, PPP1R3D, PRAF2, PRELID2, PRELP, PREX1, PRF1, PRICKLE1, PRICKLE2, PRKD1, PRNP, PROK2, PROSER1, PRR11, PRR15, PRR15L, PRR16, PRRX1, PRRX2, PRSS8, PSD, PSMB9, PSMG1, PTAFR, PTGDS, PTGIR, PTGIS, PTGS1, PTGS2, PTMS, PTN, PTPN7, PTPRC, PTPRCAP, PTPRH, PTPRM, PTPRS, PTTG1, PTTG2, PTX3, PXDC1, PXDN, PYY, QKI, QPRT, RAB27B, RAB31, RAB34, RAB3IL1, RAC2, RAD51, RAD54L, RAI14, RAMP1, RAMP2, RAMP3, RAPGEFL1, RARB, RARRES2, RASAL3, RASD1, RASIP1, RASL12, RASSF2, RASSF4, RASSF5, RASSF8, RBL1, RBM47, RBMS1, RBP7, RBPMS, RBPMS2, RCAN2, RCBTB1, RCN3, RCSD1, RDX, REC8, RECK, REEP1, REG4, RENBP, REP15, RERG, RETREG1, RFLNB, RFTN1, RGL1, RGMA, RGS1, RGS16, RGS19, RGS2, RGS4, RGS5, RHBDL2, RHOF, RHOJ, RHOQ, RIGI, RIPOR1, RMI2, RNASE4, RNASE6, RNF122, RNF144A, RNF43, ROBO1, ROBO4, ROR2, RPS6KA2, RRM2, RSAD2, RSPH1, RSPO3, RTL8B, RTL8C, RTN2, RTP4, RUBCNL, RUNX1, RUNX2, RUSC2, S100A10, S100A12, S100A3, S100A8, S100A9, S100B, S1PR1, S1PR3, S1PR4, SAA2, SACK1D, SACK1E, SAMD11, SAMD4A, SAMD9, SAMD9L, SAMHD1, SAMSN1, SAPCD2, SASH3, SCARA3, SCARF1, SCARF2, SCG2, SCGB2A1, SCML1, SCNN1B, SCO2, SCPEP1, SCT, SDC2, SDCBP2, SDS, SECTM1, SELE, SELENOM, SELL, SELP, SELPLG, SEMA3G, SEMA4G, SEMA6B, SEMA7A, SEMG1, SEPTIN1, SEPTIN5, SERPINA3, SERPINB2, SERPINE1, SERPINF1, SERPING1, SERPINH1, SFRP1, SFRP2, SFRP4, SFXN3, SFXN4, SGCD, SGCE, SGK2, SH2B3, SH2D3C, SH3BP5, SH3PXD2B, SH3RF3, SHANK3, SHC2, SHCBP1, SHISA4, SHMT1, SHROOM1, SHROOM4, SI, SIAE, SIDT1, SIGLEC1, SIGLEC10, SIRPA, SIT1, SKA1, SKA3, SLA, SLAMF7, SLAMF8, SLC11A1, SLC12A4, SLC13A3, SLC15A3, SLC16A2, SLC16A9, SLC17A4, SLC19A3, SLC1A3, SLC22A17, SLC22A3, SLC24A3, SLC26A2, SLC26A3, SLC27A1, SLC2A3, SLC31A2, SLC35A1, SLC37A1, SLC39A4, SLC39A5, SLC41A2, SLC44A4, SLC4A4, SLC51B, SLC5A6, SLC60A1, SLC6A19, SLC6A8, SLC7A1, SLC8A1, SLFN11, SLFN5, SLIT2, SLIT3, SMARCA1, SMARCD3, SMC2, SMIM10, SMIM22, SMO, SMOX, SMPDL3A, SMPDL3B, SNAI1, SNAI2, SNCG, SNRNP25, SNRPN, SNURF, SOCS1, SOCS3, SOD1, SOD2, SORBS1, SOWAHB, SOX17, SOX18, SOX8, SP110, SP6, SPARC, SPARCL1, SPART, SPATA13, SPATA25, SPC24, SPC25, SPDEF, SPEG, SPHK1, SPI1, SPINK4, SPINK5, SPOCK1, SPOCK2, SPON2, SPP1, SPRY1, SPRY2, SPTBN5, SQOR, SRGN, SRI, SRPK3, SRPX, SSC5D, SSPN, ST3GAL1, ST3GAL4, ST6GALNAC1, ST6GALNAC5, ST6GALNAC6, ST8SIA4, STAB1, STAT1, STC1, STEAP4, STIL, STMN2, STOM, STON1, STON1-GTF2A1L, STS, STUM, STX11, STX16, STX19, STYK1, SULF1, SULF2, SULT1A2, SULT1B1, SUSD2, SUV39H2, SYDE1, SYNC, SYNDIG1, SYNM, SYNPO, SYNPO2, SYT11, SYTL2, TAC3, TACR2, TAFA5, TAGAP, TAGLN, TAMALIN, TAP1, TAP2, TBC1D10C, TBC1D4, TBC1D9, TBX2, TC2N, TCEA2, TCEAL3, TCEAL7, TCF21, TCF4, TDO2, TDP2, TEDC2, TEK, TENT5C, TFF1, TFPI, TFPI2, TGFB1, TGFB1I1, TGFB2, TGFB3, THBD, THBS1, THBS2, THBS4, THEMIS2, THRSP, THY1, TICRR, TIE1, TIMM10, TIMP1, TIMP2, TIMP3, TIPE2, TIPE3, TK1, TLR2, TM4SF4, TM9SF2, TMA7, TMC7, TMC8, TMEM119, TMEM132A, TMEM139, TMEM140, TMEM141, TMEM158, TMEM171, TMEM200B, TMEM204, TMEM253, TMEM273, TMEM45A, TMEM47, TMEM54, TMEM61, TMEM82, TMEM88, TMEM97, TMIGD1, TMPRSS2, TMPRSS3, TMTC4, TNC, TNFAIP2, TNFAIP3, TNFAIP6, TNFRSF11A, TNFRSF11B, TNFRSF17, TNFRSF18, TNFRSF4, TNFSF12, TNFSF13B, TNFSF4, TNNC2, TNS1, TNS2, TOMM34, TONSL, TOP2A, TP53RK, TPM2, TPMT, TPSAB1, TPSG1, TPST1, TPX2, TRABD2A, TREM2, TRERF1, TRIB2, TRIM22, TRIM31, TRIP13, TRPV2, TSC22D1, TSC22D3, TSHZ3, TSPAN1, TSPAN11, TSPAN13, TSPAN18, TSPAN2, TSPAN4, TSPAN6, TSPAN8, TSPAN9, TSPYL2, TSPYL5, TTC22, TTC7B, TTK, TUBA1A, TUBAL3, TUBB2B, TUBB3, TUBB4B, TUBB6, TUSC3, TWIST1, TWIST2, TXNDC17, TYMP, TYMS, TYROBP, UBD, UBE2C, UBE2E2, UBE2L6, UBE2S, UBE2T, UBTD1, UCHL1, UCN2, UGT2A3, UGT2B15, UNC5B, UQCC2, UQCRH, UQCRQ, USP18, USP53, VAMP5, VASH1, VASN, VAT1, VAV1, VAV3, VCAM1, VCAN, VEGFB, VEGFC, VGF, VGLL3, VILL, VIM, VIP, VIPR1, VMO1, VNN1, VNN2, VPS36, VPS37D, VSIG2, VSIG4, VSIR, VSTM4, VWF, WARS1, WAS, WASF3, WFDC1, WIPF1, WNT2, WNT4, WNT5A, WWTR1, XAF1, XDH, XK, XKR9, XPO4, XRCC2, ZAP70, ZBP1, ZBTB46, ZBTB47, ZCCHC24, ZDHHC9, ZEB1, ZEB2, ZFHX3, ZG16, ZNF25, ZNF367, ZNF385A, ZNF467, ZNF469, ZNF512B, ZNF514, ZNF521, ZNF532, ZNF853, ZSWIM3, ZWINT

Column: ncomms14262-s12.xlsx-Inflammation_OT-Unnamed_1
Caption: Supplementary Data 10Gene signatures used for the classification of OT primary tumour samples and models
Genes (285): ABCF1, ACKR3, ACOD1, ADAMTS12, AFAP1L2, AHSG, AICDA, AIF1, AIMP1, ANKRD42, AOAH, AOC3, APOD, APOL2, APOL3, AZU1, BCL2, BCL2L1, BCL6, BMP2, BRD4, C1QTNF3, C2, C3, C3AR1, C4A, C4B, C4BPA, C4BPB, C5, C6, C7, C8A, C8B, C8G, C9, CARD18, CASP12, CASP4, CASP5, CCL1, CCL11, CCL13, CCL15, CCL16, CCL17, CCL18, CCL19, CCL2, CCL20, CCL21, CCL22, CCL23, CCL24, CCL26, CCL28, CCL3, CCL4, CCL4L1, CCL4L2, CCL5, CCL7, CCL8, CCR1, CCR10, CCR2, CCR3, CCR4, CCR5, CCR6, CCR7, CCR8, CCR9, CD14, CD274, CD40, CD40LG, CD46, CD55, CD59, CEBPB, CELA1, CFB, CFH, CFI, CFP, CHI3L1, CHIA, CHID1, CR1, CRHBP, CRP, CSF1, CSF1R, CSF2, CSF3, CTLA4, CX3CL1, CX3CR1, CXCL1, CXCL10, CXCL11, CXCL12, CXCL13, CXCL2, CXCL3, CXCL5, CXCL6, CXCL8, CXCL9, CXCR1, CXCR2, CXCR3, CXCR4, CXCR5, DUOXA1, DUOXA2, EGF, EGFR, ELF3, FASLG, FEM1A, FFAR4, FOS, FOXP1, FOXP3, GBP1, GPRC5B, GZMA, GZMB, HDAC4, HIF1A, HLA-A, HLA-B, HLA-C, HYAL3, IDO1, IFNA2, IFNG, IGF1, IL10, IL10RA, IL10RB, IL12A, IL12B, IL13, IL15, IL16, IL17A, IL17C, IL17D, IL17F, IL18, IL18RAP, IL19, IL1A, IL1B, IL1R1, IL1RAP, IL1RN, IL2, IL20, IL21, IL22, IL23A, IL23R, IL24, IL26, IL27, IL3, IL33, IL4, IL5, IL5RA, IL6, IL6R, IL7, IL9, IL9R, IRF1, IRGM, ISL1, ITGB2, ITIH4, KITLG, KNG1, KRT16, LIAS, LTA, LTB, LY75, LY96, METRNL, MICA, MICB, MIF, MMP25, MRGPRX1, MYC, MYD88, MYLK3, NAMPT, NCR3, NFAM1, NFATC4, NFE2L1, NFKB1, NFKBID, NFRKB, NFX1, NLRP12, NLRP6, NMI, NOS2, NOX1, NOX4, NR3C1, NRROS, ORM1, ORM2, OSM, OSMR, OTULIN, PARP4, PDCD1, PF4V1, PLGRKT, PLSCR1, PNMA1, PROS1, PTGS2, PTX3, PXK, RELB, RHBDD3, RIPK2, S100A8, S100A9, SBNO2, SCG2, SCUBE1, SELE, SERPINA3, SETD6, SHARPIN, SHPK, SIGIRR, SIGLEC1, SNX4, SNX6, SPP1, STAT1, STAT3, SUSD4, TBC1D23, TGFB1, TIPE2, TIRAP, TLR1, TLR2, TLR3, TLR4, TLR5, TLR6, TLR7, TLR9, TNF, TNFAIP6, TNFRSF11A, TNFRSF11B, TNFSF10, TNFSF11, TNFSF13, TNFSF13B, TNFSF14, TNFSF4, TNIP1, TOLLIP, TP53, TPST1, TYRO3, VAMP3, VEGFA, VNN1, VTN

Column: ncomms14262-s12.xlsx-OT_NMF_models-Unnamed_1
Caption: Supplementary Data 10Gene signatures used for the classification of OT primary tumour samples and models
Genes (671): A4GALT, ABAT, ABCC3, ABCC4, ABHD3, ABLIM3, ACER2, ACHE, ACKR3, ACSL6, ACSM3, ACTA2, ACTL10, ADGRF1, ADGRG6, ADRA2C, AFAP1L2, AGAP2, AGR2, AGR3, AGRN, AGT, AHCYL2, AHDC1, AHNAK, AHNAK2, AIFM3, AKAP12, AKAP19, AKR1B10, AKR7A3, ALDH1L1, ALDH3B2, ALOX5, ALPG, AMACR, AMN, ANKRD10, ANO1, ANO7, ANO8, ANPEP, ANTXR2, ANXA1, ANXA10, APCDD1, APOA2, APOL6, AQP3, ARHGAP23, ARHGDIB, ARSJ, ARTN, ASAP3, ASB4, ASCL2, ASCL5, ASGR1, ASPHD2, ATL3, ATP13A2, ATP2A3, ATP8A1, B3GALT5, B3GNT6, BAMBI, BARX2, BCAS1, BCL11A, BCL2L15, BDKRB2, BHLHE41, BIVM, BLVRB, BST2, BTNL3, BTNL8, C1QTNF3, C2, C4BPB, C6orf141, C8G, CA12, CA2, CA8, CAB39L, CACHD1, CADM1, CALB1, CALB2, CAMKV, CAPG, CAPN9, CARD6, CASP5, CAV2, CAVIN1, CAVIN3, CCDC68, CCDC88B, CCL28, CCL5, CD109, CD14, CD5, CD55, CDA, CDC42EP5, CDCA7, CDH16, CDKN1A, CDKN2B, CDR2L, CEACAM5, CEACAM6, CEACAM7, CEACAM8, CEBPB, CEL, CES1, CFD, CHGB, CHST13, CHST3, CHST5, CIDEC, CLCF1, CLDN18, CLDN2, CLSTN2, CLU, CMPK2, CNGA1, COL17A1, COL1A1, COL3A1, COL9A3, COMMD6, CPLX2, CPNE7, CPS1, CPTP, CRACD, CREB3L1, CRIP1, CRIP2, CRIPTO, CRYBG3, CST1, CST2, CSTB, CTNNA2, CTSE, CTXN1, CXCL11, CXCL14, CXCL16, CYBB, CYP2C18, CYP2C19, CYP2W1, CYP39A1, CYP3A5, CYP4X1, CYSRT1, CYSTM1, DACH1, DAPP1, DDX60, DEPDC7, DGKA, DHRS9, DIPK1B, DKK1, DNAJC15, DNMT3B, DRD2, DTNB, DUOX2, DUOXA2, DUSP4, DUSP5, EBPL, ECM1, EEF1A2, EEF1AKMT1, EEPD1, EGF, EHD2, EMP1, ENGASE, ENTPD8, EPHA4, EPHA7, EREG, ERN2, ESAM, ETS1, F10, F13A1, F2R, F3, FA2H, FABP2, FAM114A1, FAM171B, FARP1, FAS, FBP1, FBXO17, FBXO6, FCGBP, FCGRT, FCHO1, FECH, FER1L6, FFAR4, FGF20, FGF3, FILIP1L, FITM2, FLVCR2, FMOD, FN1, FRRS1, FSCN1, FUCA1, FZD10, GALNT5, GALNT8, GAS2L1, GBA3, GBP1, GBP3, GCNT3, GDPD3, GDPD5, GGH, GGT6, GJB3, GJB5, GLUL, GNA14, GNA15, GNE, GPALPP1, GPC1, GPCPD1, GPR155, GPRC5A, GPT, GPX2, GRAMD1B, GREM1, GSDMB, GSN, GSTA1, GTF3A, GTSF1, GZMB, HAPLN3, HAS2, HEPACAM2, HERC6, HHLA2, HLA-DRA, HMGA2, HMSD, HOXB13, HOXB2, HOXD1, HOXD8, HPGD, HPSE, HS3ST4, HSD17B2, HSPA12A, HSPB6, HTR1D, HUNK, HYAL1, IFI27, IFI44, IFI6, IFIT1, IFIT2, IFIT3, IFITM1, IFITM3, IGF2, IGFL2, IL18, IL1B, IL1R2, IL1RN, IL33, INHBB, INPP1, INS-IGF2, IQGAP2, IRF7, IRF9, IRX5, ISG15, ISM2, ITGA3, ITM2C, ITPK1, KCNQ1, KDELR3, KIAA0513, KIF13A, KITLG, KLF2, KLF4, KLK1, KLK11, KLK7, KREMEN1, KRT16, KRT17, KRT20, KRT7, KRT80, LAMA3, LCP1, LDHD, LDLRAD3, LDLRAP1, LGALS1, LGALS4, LGR5, LIF, LIMA1, LIPH, LMO4, LONRF3, LOXL1, LRP4, LRRC2, LTBP4, LY6G6D, LY6G6F, MALL, MAOB, MAP3K5, MAP3K6, MAPRE3, MEGF6, MEP1B, MEX3A, MGLL, MLPH, MME, MMP1, MMP15, MMP28, MMP7, MOGAT2, MPP1, MRAP2, MROH6, MS4A8, MT1G, MT1HL1, MT1X, MT2A, MUC1, MUC17, MUC2, MUC3A, MUC4, MUC5AC, MUCL1, MX1, MYH7B, MYL3, MYOF, MYRF, MYRFL, MYRIP, N4BP2L1, NAT1, NBL1, NECTIN4, NEK3, NEURL1, NFE2, NFE2L3, NFKBIZ, NKD1, NMNAT3, NMUR2, NOTCH3, NOTUM, NR3C2, NRGN, NRXN3, NUFIP1, NXPE1, NXPE4, OAS2, OASL, OLFML3, OSR2, OXCT1, PABPC1L, PADI1, PADI2, PALD1, PALLD, PAN3, PAPSS2, PARP14, PBLD, PCDH19, PCMTD2, PCSK1, PDE4C, PDE5A, PDGFC, PDLIM4, PDZK1IP1, PDZRN3, PEAR1, PFDN4, PGCKA1, PHF11, PHLDA2, PHLDA3, PHYHIPL, PI3, PIK3R3, PIP4P2, PLA2G10, PLA2G3, PLAAT2, PLAAT3, PLAAT4, PLAC8, PLCD3, PLCE1, PLCL2, PLEC, PLEKHA4, PLEKHB1, PLK2, PLTP, PMFBP1, PNMA1, PNMA2, PNPLA3, POGLUT2, POLR1D, PPBP, PPM1J, PROM2, PROX1, PRR9, PRSS12, PRSS23, PRSS33, PSCA, PTAFR, PTCH1, PTGER2, PTK7, PTP4A3, PTPRH, PTPRO, PTPRU, PYGB, QPRT, RAB26, RAB27B, RAB30, RAMP1, RAP1GAP, RARRES1, RARRES2, RASGRF2, RASL10B, RBMS1, RBP1, RCOR2, REG3A, REG4, RELL1, REN, RENBP, RETNLB, RGL1, RGS2, RHBDL2, RHOC, RHOF, RIDA, RILP, RIMS3, RIPPLY3, RNF144A, RNF223, ROBO1, RPP25, RRAD, RSPH1, RUBCNL, SACK1A, SAMD5, SAMD9, SBK1, SCG3, SCG5, SCML1, SCT, SDCBP2, SEC24D, SECTM1, SEMA3A, SEMG1, SERINC2, SERPINA10, SERPINA7, SERPINB5, SERPIND1, SERPINI1, SESN1, SESN2, SGMS2, SGPP2, SH3BGRL3, SH3RF3, SHH, SI, SIAE, SIDT1, SIPA1L2, SIT1, SLC13A3, SLC16A10, SLC19A3, SLC23A2, SLC25A27, SLC28A2, SLC2A12, SLC2A3, SLC41A2, SLC4A4, SLC5A6, SLC6A6, SLC9A1, SLC9A2, SLCO2A1, SMAD9, SMOC1, SMOC2, SMPX, SMTNL2, SNCG, SNTB1, SNX24, SOD3, SOWAHA, SP140L, SPDEF, SPIN2B, SPINK4, SPTSSB, SQOR, ST3GAL4, ST6GALNAC1, ST6GALNAC6, STARD13, STMN3, STOM, STS, STYK1, SULT1C2, SUSD3, SYP, SYT8, SYTL1, TAC1, TBC1D4, TBX10, TC2N, TCF7, TCN1, TENT5A, TFAP2A, TFF1, TFF2, TGFB2, TGFBI, TGIF2, THSD4, TIMP2, TIMP3, TLE2, TM4SF4, TMEM252, TMEM253, TMEM255B, TMEM263, TMEM54, TMEM61, TNFRSF11A, TNFRSF19, TNFSF12, TNFSF12-TNFSF13, TNFSF13, TNNC2, TNNT1, TOMM34, TP53RK, TRAF5, TRIB2, TRIM16, TRIM36, TRIM7, TRNP1, TSC22D3, TSPAN1, TSPAN18, TSPAN33, TSPAN6, TSPAN8, TTPA, TUBB2B, TUBB3, TUBB6, UBD, UGT1A1, UGT1A10, UGT1A3, UGT1A4, UGT1A5, UGT1A6, UGT1A7, UGT1A8, UGT1A9, ULBP2, ULBP3, UNC13D, UNC5B, UPF3A, UPK3A, USP18, USPL1, UTRN, VANGL2, VGF, VILL, VNN1, VSIG2, VSIR, VSNL1, WDR35, WIF1, WNT5B, XDH, XK, XKR9, YAE1, ZBED2, ZBTB7C, ZCCHC24, ZIC2, ZNF488, ZNF711, ZNF880
